Paper: PMC3216581
Gene lists read by software from the paper's tables and supplementary files (Rummagene). Names were converted to human gene symbols, whatever the organism studied; row order is not kept.

Column: srep00095-s5.xls-Sheet1-Gene_Names
Caption: Supplementary InformationSupplementary Table 4
Genes (234): EPPK1 ILF3 SRSF3 SNRPD2 TOP1 G3BP1 HNRNPC RPL28 HNRNPK H1-5 RPS24 EIF3A RPL5 PABPN1 HSP90AA1 NSUN2 RPL19 GAPDH HNRNPAB NONO YBX1 RPL10A TMPO EIF5 RPS9 COPG2 RPL29 SAFB2 PLEC IPO7 RPLP0 SERBP1 LRRC59 EWSR1 ACTBL2 RPL27 CCT3 SRSF4 EEF1G PRDX1 EEF1D SRSF7 RPL17 RPL18 RPS25 XRCC5 RPL8 RPL18A HNRNPA1 RPS3A HP1BP3 HNRNPL SUPT16H EIF5B EIF3L SF3B3 RPS15A FUS KHSRP RBMX SMARCA5 HNRNPM U2AF2 RPS16 THRAP3 XRCC6 RPL23A SYNCRIP RPL10 H2AC18 MACROH2A1 RBM14 CFL1 RPS11 PSMD5 HNRNPD RPS6 PRKDC ENO1 ACTC1 RPL7A ALDOA RPS20 HDLBP MYH9 FUBP1 RPS13 HNRNPA2B1 H2AZ1 LDHA RDX RPL24 PHGDH BAZ1B TNPO1 EEF1A1 PARP1 RPS23 LDHB HNRNPA3 RPL35A KRT18 RPS18 RPSA HSPA8 RPL23 UBC SRSF1 RPL13A TUBB KTN1 H1-2 LMNB1 PABPC4 TARDBP DHX9 SFPQ HNRNPR HSP90AB1 TOP2A DEK RPS7 SSRP1 LUC7L2 BZW1 RBBP4 CCT4 HNRNPDL SMC1A SRSF10 EEF2 HMGB1 EIF4A3 RPL3 YWHAZ PCBP1 RPL26 ELAVL1 HNRNPF H2BC12L MCM7 FEN1 SMC3 RAN LMNA HSPA1A RACK1 BAG6 SNRNP70 RPL31 EIF4G1 DDX3X RPS12 GTF2I MKI67 EIF4A1 H3C15 MATR3 SMC2 HNRNPUL2 RPS10 RPS27 RPL13 VCL RPS3 RPS14 DNAJA1 NPM1 SRSF2 RFC4 NUCLEOLIN RPS5 H4C1 HNRNPH3 RPL12 EIF3B PTBP1 PSMD11 U2AF1 RUVBL1 PA2G4 RECQL RPS4X PGK1 RPL6 RPS8 KHDRBS1 RPL4 DDX5 ILF2 PCNA RPL27A EIF3F KPNB1 TUBB4B HSPA5 HSPD1 TRA2B RCC1 EIF3E PPIA RUVBL2 CBX3 PKM IMPDH2 FLNA EIF5A VIM IQGAP1 SND1 RPS2 HNRNPA0 HNRNPU PPP2R1A TKT EEF1B2 FASN H2BC21 ACTN4 SUMO2 PABPC1 TTN RPL14 DDX17 RPL38 KPNA2 TRIM28 RPL11 RPS15 HNRNPH1 RPL35 RPL21 STIP1 RPL9
